Paper: PMC3172286
Gene lists read by software from the paper's tables and supplementary files (Rummagene). Names were converted to human gene symbols, whatever the organism studied; row order is not kept.

Column: pone.0024680.s011.xls-Sheet1-Table_S10_The_interaction_between_irradiation-related_genes
Caption: the Human Protein Reference Database (HPRD) to depict their complex relationship (Figure S1 and **Table S10**)  The interaction between irradiation-related genes. (XLS)  Click here for additional data file
Genes (331): ABL1, ABL2, AIFM1, AKT1, APAF1, APC, APLF, APTX, AR, ATF2, ATF3, ATM, ATR, AURKA, B2M, BAG1, BAK1, BARD1, BAX, BCL2, BCL2L1, BCL2L11, BID, BIRC2, BIRC3, BIRC5, BIRC7, BLM, BRAF, BRCA1, BRCA2, BTK, BTRC, CASP1, CASP2, CASP3, CASP8, CASP9, CCNA1, CCNA2, CCNB1, CCND1, CCNE1, CCNG1, CCNT1, CD4, CD40, CD40LG, CD86, CD8A, CDC25A, CDC25B, CDC25C, CDC6, CDH1, CDH2, CDK1, CDK2, CDK4, CDK9, CDKN1A, CDKN1B, CDKN2A, CDKN2B, CDT1, CEBPA, CHAF1B, CHEK1, CHEK2, CHUK, CLU, CREBBP, CRYAB, CSNK1A1, CSNK2A1, CTBP1, CTNNB1, CTSG, CUL4A, CXCL12, CXCR4, DAPK1, DAXX, DCLRE1C, DDB1, DDB2, DIABLO, DMD, DNMT3B, DTX1, E2F1, E2F4, EGFR, EGR1, EIF2AK4, EIF4E, EIF4G1, ELANE, EP300, EPAS1, EPOR, ERBB2, ERCC2, ERCC4, ERCC5, ERCC6, ERCC8, ESR1, FADD, FANCA, FANCC, FANCD2, FANCG, FAS, FEN1, FGF2, FLNA, FN1, FOS, GADD45A, GADD45B, GADD45G, GAPDH, GSK3B, GSTP1, GZMB, H2AX, HDAC4, HIF1A, HIPK2, HMGA2, HMGB1, HR, HSP90B1, HSPB1, HTRA2, HTT, HUS1, IER3, IFNG, IGF1, IGF1R, IKBKB, IL12B, IL15, IL2RG, IL7R, ILK, ING1, IRF1, JUN, JUND, KAT5, KDR, KIT, KLF4, KRAS, KRT19, LCK, LEPR, LIG3, LYN, MADD, MAP2K2, MAP2K4, MAP2K6, MAP2K7, MAP3K1, MAP3K14, MAPK1, MAPK14, MAPK3, MAPK8, MAPK9, MC1R, MCL1, MCM4, MDC1, MDM2, MDM4, MEN1, MET, MGMT, MITF, MLH1, MMP2, MMP3, MMP9, MRE11, MSH2, MSH6, MTOR, MUS81, MYB, MYC, NBN, NEIL1, NEK2, NFE2L2, NFKB1, NFKB2, NFKBIA, NHEJ1, NOS1, NOS2, NOTCH1, NPM1, NR4A1, NRG1, NTHL1, NUCLEOLIN, OGG1, PARK7, PARP1, PARP2, PAX6, PCNA, PDGFRA, PIK3CA, PIK3R1, PLK1, PLK3, PMAIP1, PML, PMS2, PNKP, POLB, POLH, POLM, POLR2A, POU2F1, PPARG, PPM1D, PPP1CA, PPP1CB, PPP1CC, PPP1R15A, PRF1, PRKCD, PRKDC, PTCH1, PTHLH, PTK2, PTPN11, PTPN6, PTPRC, PTTG1, RAD1, RAD17, RAD18, RAD21, RAD50, RAD51, RAD51B, RAD52, RAD54B, RAD54L, RAF1, RAG1, RAG2, RASSF1, RB1, RBBP8, RBL2, RBX1, RELA, RELB, RET, RIPK1, RPA1, RPA2, RPA3, RPS6KA3, RRM1, RRM2B, RUNX1, SELE, SERPINB13, SERPINE1, SFN, SIRT1, SLC2A1, SMAD3, SMAD7, SMARCB1, SMC1A, SMC3, SNAI1, SOCS1, SOCS3, SP1, SPP1, SRC, STAT1, STAT3, STAT5A, STAT5B, SUMO1, SWAP70, TERF1, TERF2, TERT, TGFB1, TGFBR1, THY1, TIMP2, TK1, TLR4, TNF, TNFRSF10B, TNFRSF1A, TNFRSF1B, TOP1, TOPBP1, TRIM29, UBB, UBE2D3, USF1, VEGFA, VWF, WEE1, WRN, XIAP, XPA, XRCC1, XRCC3, XRCC4, XRCC5, XRCC6, YBX1, YWHAE

Column: pone.0024680.s011.xls-Sheet1-Unnamed_1
Genes (324): ABL1, ABL2, ACTB, AKT1, APAF1, APEX1, APTX, AR, ATF2, ATM, AURKA, BAG1, BAK1, BARD1, BAX, BCL2, BCL2L1, BCL2L11, BID, BIRC2, BIRC3, BIRC5, BIRC7, BLM, BRAF, BRCA1, BRCA2, BTK, BTRC, CALR, CASP1, CASP2, CASP3, CASP8, CASP9, CAT, CCNA1, CCNA2, CCNB1, CCND1, CCNE1, CCNH, CCNT1, CD19, CD34, CD4, CD40, CD44, CD80, CD8A, CDC25A, CDC25B, CDC25C, CDC6, CDH1, CDH2, CDK1, CDK2, CDK4, CDKN1A, CDKN1B, CDKN2A, CEBPA, CHEK1, CHEK2, CHUK, CLU, COL4A1, CREB1, CREBBP, CRYAA, CRYAB, CSF1, CSNK1A1, CSNK2A1, CTBP1, CTNNB1, CTSG, CUL4A, CXCL12, CXCR4, CYCS, DAPK1, DAXX, DDB1, DDB2, DIABLO, DNMT1, DTX1, E2F1, E2F4, EGF, EGFR, EGR1, EIF4E, EIF4G1, ELANE, EP300, EPAS1, EPO, EPOR, ERBB2, ERCC1, ERCC2, ERCC4, ERCC5, ERCC6, ERCC8, ESR1, FADD, FANCA, FANCC, FANCD2, FANCG, FAS, FCER1G, FEN1, FGF2, FHIT, FLNA, FLT3, FN1, FOS, GADD45A, GADD45B, GADD45G, GAPDH, GPX1, GSK3B, GSTP1, GZMB, H2AX, HDAC4, HGF, HIF1A, HINT1, HIPK2, HMGA2, HMGB1, HMOX1, HSP90B1, HSPA5, HSPB1, HTT, HUS1, ICAM1, IER3, IGF1R, IKBKB, IL12A, IL18, IL1A, IL1B, IL2, IL2RG, IL6, IL7, IL7R, ILK, ING1, ING2, IRF1, JUN, JUND, KAT5, KDR, KIT, KRAS, KRT19, LCK, LEPR, LIG1, LIG3, LIG4, LYN, MAP2K2, MAP2K4, MAP2K6, MAP3K14, MAPK1, MAPK14, MAPK3, MAPK8, MAPK9, MCL1, MCM4, MDC1, MDM2, MDM4, MEN1, MET, MGMT, MITF, MLH1, MMP2, MMP9, MRE11, MSH2, MSH6, MTOR, MYB, MYC, MYD88, NBN, NFE2L2, NFKB1, NFKB2, NFKBIA, NHEJ1, NOS1, NOS2, NOS3, NOTCH1, NPM1, NQO1, NR4A1, NUCLEOLIN, PARK7, PARP1, PARP2, PAX6, PAXIP1, PCNA, PDGFRA, PIK3CA, PIK3R1, PLK1, PML, POLB, POLD1, POLR2A, POMC, POU2F1, PPARG, PPP1CA, PPP1CC, PRKCD, PRKDC, PTCH1, PTEN, PTHLH, PTK2, PTPN11, PTPN6, PTPRC, PTTG1, RAD1, RAD17, RAD50, RAD51, RAD51C, RAD52, RAF1, RAG1, RASSF1, RB1, RBBP8, RBL2, RBX1, RELA, RELB, RET, RIPK1, RNF8, RPA1, RPA2, RPS6KA3, RRM1, RRM2, RUNX1, SELE, SERPINE1, SFN, SIRPA, SLC2A1, SMAD3, SMAD7, SMARCB1, SMC1A, SOCS1, SOCS3, SOD1, SP1, SPP1, SRC, STAT1, STAT3, STAT5A, STAT5B, SUMO1, TERF1, TERF2, TERT, TGFB1, TGFBR1, TK1, TLK1, TLR4, TLR9, TNF, TNFRSF10B, TNFRSF1A, TNFRSF1B, TNFSF10, TOP1, TOPBP1, TRIM29, UBB, UBC, UBE2B, UBE2D3, USF1, VCAM1, WEE1, WRN, XIAP, XPA, XPC, XRCC1, XRCC4, XRCC5, XRCC6, YBX1, YWHAE
